Paper: PMC11577656
Gene lists read by software from the paper's tables and supplementary files (Rummagene). Names were converted to human gene symbols, whatever the organism studied; row order is not kept.

Column: 12935_2024_Article_3557.nxml-Table_1-Name
Genes (16): CD274, CD63, CD81, CD9, GAPDH, HDAC6, PSMD14, STAT3, UCHL1, UCHL5, USP1, USP18, USP21, USP39, USP5, YOD1
